Gene lists read by software from the paper's tables and supplementary files (Rummagene). Names were converted to human gene symbols, whatever the organism studied; row order is not kept.

Genes (8): TP53, TNF, AKT1, PTGS2, IL6, ALB, CASP3, MMP9
Column: 41598_2025_Article_16380.nxml-Table_1-Target; 41598_2025_Article_16380.nxml-Table_2-Target

Paper: PMC12370892
